Paper: PMC8717949
Gene lists read by software from the paper's tables and supplementary files (Rummagene). Names were converted to human gene symbols, whatever the organism studied; row order is not kept.

Column: DataSheet2.xlsx-Fig_1A-geneNames; DataSheet2.xlsx-Fig_1B-Symbol; DataSheet2.xlsx-Fig_2A-id; DataSheet2.xlsx-Fig_2B-id; DataSheet2.xlsx-Fig_2C-id
Caption: Click here for additional data file
Genes (15): NPAS2, NR1D2, BMAL1, BHLHE41, PER1, PER2, PER3, TIMELESS, CLOCK, CRY1, DBP, NR1D1, BHLHE40, CRY2, RORA

Column: DataSheet2.xlsx-Fig_9-Gene
Caption: Click here for additional data file
Genes (1846): WNT11, CDC25B, NUSAP1, ESM1, PSEN1, TUBB3, CCND3, ANGPT2, PCBP2, CALB1, CDK8, MUC4, TERF2, NAMPT, CDK4, MRPL41, S100A8, PRKN, ST14, IL6, TNFRSF10A, HSPH1, PPBP, MKI67, MST1R, KL, STC1, EGLN2, ERCC2, TCF21, GPX3, SLC8A1, OGG1, SAGE1, SLC52A2, SLC6A8, SLC2A2, UNC5D, HSPA2, ENPP2, CTSD, MXRA5, CEACAM3, CXADR, PECAM1, ACVR1, TAP2, ERBB3, IGFBP4, TSC1, CD24, MAP1S, DYNLL1, CYP2D6, CD74, FOXM1, TAP1, IL27, NRAS, FBXW7, IGF1, MT1H, ALOX5, SLC50A1, IL33, SDHD, KLK10, KRT7, TEK, COMMD5, MAP3K9, ASB15, MDM4, ADAM10, GCN1, SHANK1, RXRG, GATA3, COX8A, HAUS8, PDGFC, STRN, TIMP3, AHSA1, MSH6, CRABP2, QRSL1, RAN, TBC1D9, STIP1, CD40LG, EPHB4, LNPEP, PDC, PNRC2, ST3GAL4, MAPK3, SLC12A3, RALYL, RAB25, HOXB1, TLR7, MYH9, RTL10, CALM3, DDC, FAS, NFKB2, ATRNL1, EZR, LIFR, SEC23B, SPINK13, CHEK2, F2, AXL, MARK2, PIDD1, HNRNPUL1, ZMIZ1, MYLIP, ABCB6, CDKN1C, ATF2, NSG1, CCR4, CST3, CNOT8, RAC1, ARRB2, CDC42, PRDM2, NANOG, TP53, ZNF620, HSPA1B, POU2F2, IGFN1, SEA, TMEM45A, LAMA4, ICAM1, HPSE, RARB, SLC7A5, KDM5A, TGFBR3, FPGT, TCEA1, ASPSCR1, AVP, INSRR, BMX, DUSP9, AMPD1, ARR3, SELE, TUFM, SMURF2, APLNR, DEFB1, HNRNPK, TMED7, SFPQ, CRHR2, ANXA1, SPINT2, TRIP11, NBN, DCLK1, CTSG, PIWIL1, IGF2BP1, CDH8, PLCL1, PPARA, MIB1, MRC1, SATB1, TPD52, SYNE2, UBASH3B, FNIP1, NAT1, CTSB, BAP1, RBM38, DDT, RXRA, MT1G, SOAT1, CXCL8, MCM3, PRKCH, TRPC6, ITGA1, NLRP12, P3H4, PRCC, SMG1, HEPACAM, MAP3K8, MMP7, TNFSF13, SLC6A3, NTRK1, ADORA1, MMP1, NCOA6, MTOR, ACAT2, SLPI, HMGA1, MSC, CSF2, KLLN, HDAC9, POU5F1B, CXCL5, HSPA5, SLC2A3, UCP1, NOB1, CDH2, STEAP3, KIR2DL2, AKT1, RICTOR, KDM5C, CTLA4, FRZB, CORO1C, DNMT3B, ABCB1, CBLL2, CRISP2, PDK1, COPS7B, RNF125, CD19, PDCD1LG2, TSG101, IFI27, CALM2, TRIP10, F2RL1, PAX8, BUB1, HPGDS, ASIC2, SEMG1, SENP1, MAGI1, TRIM59, PTH1R, IRF8, BRD4, PPFIA4, ENG, MYC, OGT, VIM, IL15, CXCR4, CD68, CENPH, KLK7, CDKN2B, SPAAR, SSH2, RBCK1, SDHAF2, BCAR1, GEMIN4, BRCA1, DPF3, CD14, RAP2B, IL7, HMGB1, HIF3A, NHERF1, RBM45, APOBEC3B, PTH, ADM, CYP2R1, CAV2, FHIT, MSH3, SCUBE3, MAP2K7, RIT2, SOCS3, QPCT, KLF4, RALGAPB, FERMT2, CAV1, ZNF765, SLC9A1, PPP1R12C, POU3F2, VIP, KRIT1, UQCRFS1, XRCC1, TGFBR2, NFE2L2, SPG7, RAG2, TXNIP, FLT4, HOXB8, GAL, IL1RN, ACE, FZD7, APEH, AMACR, HNF1A, BCL2L1, TET2, SDHC, IL17A, OCTN3, MUL1, DNMT1, SETD2, S100A12, RPS15A, CDH11, POGLUT3, EDNRB, RAP2A, LIG1, RSF1, CDKN3, MINDY4, NME1, ABCA13, FKBP10, AURKA, LY6G6D, MMP2, AR, NELL2, PLD2, EIF3C, CAVIN2, ADAM8, CLN3, MCPH1, GSTT1, RAB37, KDR, MAL2, CD276, ZNF804A, SPZ1, MYDGF, RIT1, CSNK1E, NAT10, PML, G6PD, F2RL2, DEF6, NAPSA, SH3GL2, CUBN, RBP4, RELA, AGO2, HLA-C, ALB, ACTBL2, KISS1, RTCA, ACVRL1, TMED9, CCK, SPHK1, FOXP3, CALCR, ZMPSTE24, KCNMA1, KRT32, SELENOW, NCAM1, TP73, EIF4EBP1, SARS2, MED8, BMPR2, ABCG2, NT5C1A, GALNT2, TRIB3, DAAM2, ANG, RWDD3, ADAM17, FGFR4, ACVR2B, FTH1, PDGFRB, PDE10A, PGK1, MAPK8, SELP, CP, RNASE3, DLC1, PTEN, GC, STK11, CMTM5, OSR1, CDH3, GJB1, HP, TBPL1, UVRAG, ADH7, PNO1, CXCL16, RNF19A, BRS3, AMOT, SH3BP2, CUL7, MCF2L, PRKAA2, PPARG, PRSS55, PSMB9, TEC, CA8, IMP3, PPAT, MAML1, SLC25A11, TUG1, ACLY, MMP13, CEACAM7, LDHB, CGB3, CUX1, HMOX1, EDNRA, CHI3L1, EGLN1, GPBAR1, RASAL2, SF3B6, RPP14, HTRA3, TERT, CXCL12, DEFA1B, MAP4K1, LMNA, OPTN, SYCE1L, SMAD2, NEU3, HSPA4, OPN1SW, ZSCAN18, ACTB, ITGA7, GDE1, SARDH, GRK5, RNASEH2A, VHL, ITGB8, CDCP1, NLRP3, ALOX15, TGFB2, NRXN3, GRP, ZNF609, BMP4, APAF1, SCNN1B, KMT2D, SCARB1, TMEM176B, TMED7-TICAM2, VBP1, ACY1, AHR, TIMP1, NFIC, BECN1, EP300, STK3, SCUBE1, DVL2, SLFN5, FKBP1A, IDO1, PRAME, S100B, ABCC1, RHOBTB2, TCEAL1, AKT1S1, SPP1, FABP7, ALDOA, MAPK14, EIF3D, ACTA2, TGFA, GPNMB, SESN2, DRD1, KLK3, ESR1, PRMT1, PCDH17, NEDD9, AP5M1, SKP2, TGM2, KDM4C, BCHE, DKK3, CIBAR1, FLNA, M6PR, ANXA6, IGF2, CDK1, HSD11B2, TAPBP, POSTN, LDHC, CLU, CCL7, G6PC1, PDGFRA, NT5E, MANF, ERG, SLC22A2, EEF1A1, HMMR, PSMD10, POLDIP2, SLC25A18, HARS1, CXCL9, PLOD2, SIRT1, PTPRG, TRPM7, COL11A1, COL11A2, ARC, HOXB3, HOXB2, MTHFR, MT-ND3, MCM6, RBP2, NDUFS1, C4orf46, HLA-A, IFNG, NRK, ARID1A, SPINK1, ATP1B1, UHRF1, NRP1, CORO1A, VCL, AKAP13, KLF6, HLA-B, PRDX1, CA4, CD82, BST2, AADAC, KRT19, XRCC6, CXCR1, ACKR5, EWSR1, CIB1, SLC3A2, MAGEA9, H4C4, CIRBP, PDZD2, IL1A, CCNB1, TCF4, TFDP2, CYLD, CADM1, TLR1, CSMD3, SMN2, TIMELESS, CD70, S100A5, JAG1, DNAJB1, HIF1A, FLT1, AMBP, IGF2BP3, ACYP2, XRCC4, ESRP1, NR0B2, TEP1, TNFSF12-TNFSF13, USP46, FCGR3B, SRXN1, PIK3R1, LEP, ADAM28, RCE1, PYY, NR3C2, SLC35G2, CDK2AP2, KLK11, PER2, PRKAB1, UCN3, PGR, PRNP, TIAM1, SMAD5, HTRA2, FBXO22, EGR1, UNC5C, PRRT2, SHOX2, HSPB3, TRIM13, COPS5, KCNH4, PIK3CD, ITK, PTPRC, DCXR, LRRFIP1, JADE1, MAPKAP1, PCDH8, CCDC60, GSTP1, CKS1B, USP39, MTG1, IFNA17, APEX1, CCDC8, CA12, FAM107A, MXD1, HIVEP3, GHR, CCN1, RBX1, NNMT, THBS1, LAPTM4B, SLC16A4, MCM5, TPPP, S100A10, LAT, CCN2, TESC, APLP2, FGFR1, YAP1, SPRY2, FOXA1, DSG2, CD38, RAPGEF5, FGB, MED12, RBP1, PROM1, CHAF1B, RCVRN, TIMP4, ACR, UBE2T, AAGAB, ERBB2, GNAO1, CD3E, CYP1A1, AQP6, NOP53, CDK2, ZNRD2, IL16, RING1, RACK1, IGFBP7, VTCN1, COL5A1, MMUT, ALDH3B1, KDM6B, PLXNB1, BIRC3, H4C15, CLDN8, TRAF6, FASLG, NTN1, SDF4, PYCARD, SDHB, KLK2, CCNC, DHDDS, HNF4A, SLC16A3, AIM2, SPARC, ALPP, ATF4, GNA13, FGF2, PTK2B, RPS6KB1, LATS2, FLVCR2, HOXB7, CDH1, RNPEP, ADA, GRM5, CCL2, PSG2, EDN1, ALDOB, TPBG, ANXA4, SPAG4, KIF1B, PLIN2, VMO1, ACTG1, GATM, SMYD2, S1PR1, NEU1, SELENBP1, ANGPTL4, APLN, KIR2DL3, KCNIP4, JUP, CHAF1A, DNER, DACH1, PDHB, CNOT7, SFRP4, H4C2, JUN, RET, TRPC4, EGFR, RNF34, GRB2, HOXB6, CDKN1A, RAP1GAP, COL3A1, ST3GAL2, LDHA, PDCD1, RUNX2, RGS5, PXN, DAB2IP, GSTO1, SPEN, AKR1A1, TTR, HIF1AN, CPQ, CAPG, CISH, SAV1, IL10RA, ALDH9A1, LILRB1, TSC2, FBXW4, SST, DICER1, PDLIM3, VEGFB, SFMBT1, CRYZ, MAGEB2, MBNL2, TWIST1, KLHL35, CSF1R, BCL2L2-PABPN1, MTDH, IL2, CRYGD, CADM2, C5AR1, STAG1, POTEM, ARRDC3, PSMB6, BCL2L2, PTGER4, GOLPH3, CRHBP, TSACC, MB, EBAG9, STAT5B, PTK2, UGT1A1, MYCL, MICA, RPS6, STAT6, H2AX, CDK7, HAS1, CRABP1, MTA2, MAGEA2, TYMS, DLEC1, INTS1, SF3B1, LCN2, DCC, MMP11, ACOT7, PTPRZ1, PAFAH1B1, RBM14, KAT8, SLC22A3, CEACAM1, FOXO1, CCAR1, RNF121, ABCD1, H4C1, CETN1, COL14A1, PTBP1, NFATC1, SLC4A4, OVOL1, ELK1, HAMP, ACTG2, ENO1, FZD8, ANGPTL3, TNFSF10, LSAMP, ACCS, FOLH1, INHA, NR2F2, IGFBP3, EZH2, CCR3, PDZK1, IKBKB, LOX, IL11, ERAP2, PDGFA, EPHA2, IL6R, FH, DECR1, ACKR3, BSG, KRT72, LOXL2, TLR3, PSMD9, SART1, GHSR, PFN1, NR1I2, IAPP, MLH1, SAG, NDRG2, CCND2, SLC39A11, E2F1, AIMP2, CFLAR, DPP4, ESR2, CHCHD2, KIT, MAP3K5, RNF139, INHBA, CDK5R1, NFIA, FGF5, SLCO6A1, FOXI1, NGFR, CXCR6, MED15, CEMIP, RAF1, HK2, BMI1, E2F3, BCL2A1, KANK2, MLANA, MLXIP, CCN4, JAK2, DLL1, LRRK2, SETDB2, XIAP, CYP3A5, FNIP2, PINX1, F2RL3, KMT2A, RIPK1, CUL1, PSAT1, SYVN1, PLA2G15, UNC5B, PPP1R2C, THRB, SERPINE1, SOX9, CHMP1B, NUF2, POMC, ESRRB, FBXO11, STK39, PLA2R1, FN1, SRL, CXCL11, TRIM9, TERF1, ADIPOR1, MUC13, HGFAC, ARHGEF5, DERL2, PLAU, SULF2, ROR2, PIAS2, KPNA2, TRAP, MT-CO2, H4C9, CXXC4, NUP62, AXIN2, CD1D, GSTM1, NEDD8, GABPB1, TMEM52B, APRT, FSCN1, TM7SF2, LMAN2L, APH1A, SDHA, STAT3, UBE2F, CTSK, MCAM, RB1, H4C5, IL4, DCTN4, GRPR, NPM1, BIRC7, H4C8, WNK1, CCR2, SGSM3, PMS2, VCAM1, PTGS2, ENO2, INPP4B, RAB22A, PTHLH, ANPEP, CLDN7, SOX5, PITX2, VEGFA, ISG20, ST8SIA4, ALK, RAP1B, H4C6, DCAF1, HLA-E, SMARCA1, PRKDC, NDNF, EIF2AK3, GSTO2, CYP27B1, NOS1, FKBP4, CYP1B1, IFNA1, GPX1, ALAD, LRRC3B, ESRRA, PRPF31, PVALB, FSTL1, ATP1A1, EGF, NCR1, GOT2, SMAD3, SLC34A2, AKR1C3, AGT, IGFBP2, VTN, TXNDC5, RUNX3, CD47, DLK1, HPN, PIK3CG, MAGEA6, CDH16, IL17D, CABIN1, CDH5, FOXK2, LEF1, ANGPT1, F12, ABCC2, ROBO3, UBE3C, CRADD, FGFR3, PGRMC1, TTYH2, L2HGDH, KLHL1, NR1I3, KRT8, MUC3B, SLC25A5, NEK1, RRM2, CASP2, PTPN6, XPR1, TXLNA, MPC1, PCSK7, PARP1, EIF4E, DNHD1, H4C12, YBX1, CD209, ARHGDIB, ING4, REN, PKM, SMAD4, ITGA5, RPL14, TNFRSF12A, GPT, SPATA2, KIR2DS2, ESRP2, TMEFF2, PDPK1, SLC2A1, GSK3A, CAND1, LIMD1, LRP1B, WNT2, GABPA, AKT2, NEFH, SCO2, ALDH1A1, CD40, FZD5, NFKB1, NONO, TGFB1, RPS6KA6, NUDCD1, MUC3A, IL13, GORASP1, OR4C13, IFNAR2, MYCN, PRKAA1, SIRT2, ALOX12, TPTEP2-CSNK1E, PRSS8, SLC15A1, PAX2, SNAI1, LIAT1, CSE1L, ANKRD2, IRF9, GAPDH, BNC1, ECE1, MT-CO1, ENTPD1, GAL3ST1, HGF, CA9, CXCR2, RYR1, KMT2B, CLTC, PRKCB, SFRP2, MOK, TPM1, TFRC, GLI2, PANX2, IGFBP5, ADAM9, CD80, MCM4, GRM4, BAZ1A, LCN1, IRF1, CRH, PELP1, ITPR2, HRAS, SLC49A4, FOXP4, BRAF, FOS, NME2, CHPT1, MIF, LDLR, MYO7B, IL1B, ANXA2, RIN1, CRP, AVL9, TPT1, MAGEA2B, NOL3, CUL5, TREM2, DIRAS1, CA2, EN2, RHOB, IFNB1, RALBP1, RBM10, GRAP2, NUCB2, SF3B2, ROCK1, PIN1, PPM1D, PROM2, CAMKMT, TLR4, ATM, MMP14, FLNB, VASH1, SIRT6, GHRH, DEFA1, DLD, SFRP1, ADIPOR2, KLK4, PIK3CB, MIP, CEACAM5, RGN, USP1, CKAP4, PIK3CA, HOXC11, TFEB, FBN2, FAM20C, RBMS3, SORD, MBD2, NPC2, ARHGEF7, BTLA, ADAMTS2, MTNR1A, ALOX12B, LRPAP1, EGFL7, MT1E, HOXB5, LETM1, HEY1, BSND, PLK1, A2ML1, ERCC6L, ETV1, COL4A3, DRD2, SLC39A10, IL13RA2, SPAG9, NEURL1, BRK1, CEBPB, EPOR, KEAP1, ZEB2, TNFSF12, SRA1, PSME3, ADORA2A, MUC17, VASP, ACD, AHNAK, SOX4, LAG3, KLRC1, ERCC4, BTG3, GAB2, CUL2, HMGA2, HSPB2, SOD2, AQP4, ACHE, PDGFD, DERL3, ARL4C, MCM2, TP53I3, S100A9, SOX2, LEPR, PAG1, CEP55, S100A4, FMN2, PEBP1, TFAP2B, IL10, DES, LGALS1, CACYBP, B2M, KDM3A, TNFSF15, LGALS3, PEA15, RAB4A, DIABLO, PRKCA, AQP1, ITGA2B, HDAC6, MET, EPAS1, NPY, TAGLN2, PNKD, SIX2, IGF1R, SLC12A9, GAD1, FLCN, EP400, IL2RA, STS, PCNA, CAPN1, CD151, BCL2, KAT6A, CTHRC1, FAM111B, FBN1, TMPRSS13, MMP3, AGFG1, TIE1, TRAF1, CBFA2T2, TNFRSF9, FSD1, EGLN3, GSTM2, OBP2A, DKC1, KIF20B, CTNNA1, BUB1B, MDH2, ADAMTS1, NELL1, TP63, ITGB1, ABCC3, MCL1, PPP1R13B, SUB1, DAPK1, ACSS1, KIF22, RIOX2, PCLAF, HFE, SNCA, SEC14L2, SPOP, CALM1, SACK1H, MTAP, MAD2L2, SKA1, MLLT10, TICAM2, APOL1, LAMTOR2, HMGCR, CDKN1B, FNDC5, MKNK1, KISS1R, PTCH1, GNAI1, CCNG2, GTF2H4, KIFC1, HSPA1A, CASP9, KRAS, GZMB, GRM1, POLR2A, H4C3, POU5F1, DCN, RHO, SLC25A3, RPE65, LAIR1, HOXB4, RASSF6, PIM1, PARK7, AKT3, SPARCL1, HAVCR1, GNAS, SRC, ROBO1, MDM2, TIMP2, COL18A1, JAM3, IL24, MT1A, DAG1, HDAC1, ARNT, EPHA3, STAT1, CAT, ESRRG, CNN2, BNIP3, CDH6, TPM3, CD274, CCL27, NR3C1, PMAIP1, EBP, PTGS1, TNFSF11, KCNH8, RASSF5, FGF23, H4C11, NF2, ALPI, TNFRSF6B, VDR, CASP1, HLA-DRB1, CDKN2A, UBIAD1, CSF1, TNC, CHI3L2, CREB1, NOX4, TNF, NR4A1, TNFRSF10B, KITLG, TNFRSF11B, ANXA5, PTPRT, CDHR5, TMEM127, MFAP1, TGFBR1, TWIST2, MUC16, MUC1, BCL2L11, SGK2, SNAI2, MITF, SERPINA3, CCL11, ELF5, CALR, LOC100507703, WNT3A, PRKX, PHGDH, CMAS, EDN2, UBE2QL1, WIF1, CDH15, TMIGD1, WT1, CYP24A1, TNIP1, HSPA9, CCND1, PYROXD2, EPCAM, ELOC, GPX4, ANP32B, IRS2, MAD1L1, SERPINA5, PBRM1, ANGPT4, HSPB7, L1CAM, ZFX, KRT20, ASS1, FOXH1, VPS51, YY1, CRYAB, CCNE1, ZNF536, SYT6, SMN1, DKK2, ZBTB17, F3, HAVCR2, BHLHE41, PGF, SLC67A1, PTPRU, DKK1, SPTBN4, KLK1, CLIP4, GH1, HNF1B, NES, RARRES1, GSK3B, SLIT2, BIRC5, ZEB1, SMUG1, TFAP2A, TTBK2, ATP5MC2, GAS6, CIP2A, LMLN, PDCD4, MAT2A, VCAN, COL6A3, CISD3, NPTX2, SET, CAPN2, LGALS3BP, HLA-G, PAEP, PLIN3, WLS, ERBB4, SOCS1, CD28, MMP9, ZBTB7A, TET1, KDM5D, MYL2, HOXA11, GLI1, PSIP1, FHL5, PACC1, BGLAP, IL18, BAX, PRKCZ, ITPR1, SOX7, TRPV5, CHEK1, FGFR2, GATA5, CNR2, KANK1, POT1, PIP, MSMB, IL4R, VEGFC, METTL3, AP1M2, GTF2H1, SCYL1, MARCKSL1, IFNA2, CASP3, CCN3, HSPB1, CTNNB1, TGFBI, NLRP2, EIF4B, WWOX, NRP2, RPL17, CXCR3, RBM14-RBM4, MT1M, TRAM1, YIPF3, DCTN6, ETFA, P2RY1, DLST, CDH9, MTHFD2, IFNA13, INSR, NDUFA13, DDX31, SRRM2, PPARGC1A, KDM1B, XPO1, HIPK2, PIK3R2, SELENOM, CBS, NAT2, CXCL10, TFE3, MSH2, PLAUR, NOS2, KHDRBS1, MAX, FLT3, ZC3H12A, MAGEA4, WTAP, APOE, REG1A, MAGED4, EPHB2, EPO, TCF7L2, SQSTM1, LARP6, BTG1, ENPP3, EOMES, ARHGAP24, PRKAR1A, MST1, MAP1LC3B, TMSB10, STAT5A, S100A1, SPTLC1, ITGAV, CASR, HOXB9, LAMP2, ATG7, AGMAT, MGP, ARG1, CDH13, FOXO3, RETN, FCGR3A, CDC20, AURKB, G3BP1, TCF3, SLC2A4, DKK4, MS4A1, DFFA, MAP3K7, UCN, ADIPOQ, ARG2, ABCC6, TBX3, S100A11, SRPK1, KDM6A, SDS, ZFP42, GDF15, SMARCA4, EEF2, HSPD1, NAV3, BMP2, DNAJB8, RASSF1, GALNT3, LHX1, TNS3, STX6, GNE, ATIC, TYK2, NXF1, ENPEP, CRK, SCAMP1, RCC1, TP53INP1, F2R, CTNND1, NOTCH3, HIC1, RPL17-C18orf32, BIRC2, MAPK12, RAB5A, USO1, C1QBP, GPSM2, CNPY2, STAMBPL1, FAF1, MAGEA9B, NDRG1, DNMT3A, COP1, GSTK1, B3GAT1, FBLN1, NUB1, APC, CASP8, TMSB4X, MAPK1, ARRDC1, GLS, TYMP, CHD5, PLG, COMT, HILPDA, ASRGL1, ANKHD1, ZNF419, TFCP2L1, SMARCB1, MYL9, SPINT1, DUSP1, SDC3, HMGN5, CORO6, PRDX2, MAGT1, UCHL1, CLDN1, LATS1, AGTR1, SLC5A2, GLIS3, PARD3, FSD1L, PCLO, SFRP5, NR1H2, MACF1, NCR3, KHK, CCL22, BBS2, TNFSF13B, TBC1D8, MARCHF8, CCL18, AGER, GNG4, XAF1, H4C14, SYT1, RPAIN, RHEB, MCRS1, SLC5A3, CD44, MMP16, LRIG1, SIRT3, NQO1, GRB7, TRPV1, PYCR1, CDC73, YBX3, PITX1, ANAPC16, TWNK, CARD10, TRIM33, CARD11, TET3, WNT7A, BMP6, NSD2, ILK, MAN1C1, ITGB2, MGMT, MSGN1, LRP2, FAAH2, H4C13, PSMB8, CD34, SUSD2, MAGED1, TCHP, IGFBP6, HOXB13, ACACA, CBL, MAK16, CHMP1A, WNT10A, BBC3, SGK3, TP53BP2, PON1, MAOB, GPC3, ACSS2, MAP2K1, RAB23, KLF8, NOTCH1, COL15A1, MME, PAK1, PDXDC1
